Paper: PMC5478605
Source: Rummagene, which extracts columns of genes from supplementary tables. Genes are given as human symbols even where the study used another organism, and not in the table's order.

Column: 41598_2017_Article_4202.nxml--Enzyme; 41598_2017_Article_4202.nxml--Isoforms
Genes (5): SULT2A1, SULT1E1, SULT1A1, SULT1B1, SULT1A3
